Paper: PMC12022009
Gene lists read by software from the paper's tables and supplementary files (Rummagene). Names were converted to human gene symbols, whatever the organism studied; row order is not kept.

Column: 41419_2025_7559_MOESM2_ESM.docx-0-Antibodies
Genes (16): PCBP1, FTH1, GPX4, HSPA5, BCAT1, AKT1, SLC7A11, BCKDHA, BAX, GAPDH, ATG5, BCKDHB, ACSL4, BCL2, MAP1LC3B, BCAT2
